Paper: PMC3638749
Source: Rummagene, which extracts columns of genes from supplementary tables. Genes are given as human symbols even where the study used another organism, and not in the table's order.

Column: v1.xml-Table_1-Gene
Genes (7): HSD3B2, APRT, RPS19, TYMP, DEFB126, KISS1R, FOXE3
